Source: Rummagene, which extracts columns of genes from supplementary tables. Genes are given as human symbols even where the study used another organism, and not in the table's order.

Genes (331): AADAC, ABCA8, ABCC5, ACACB, ADA, ADGRG2, ADH1A, ADH1C, ADH7, ADHFE1, AGR2, AKR1B10, AKR1C2, AKR1C3, AKR1C4, AKR7A3, AKR7L, ALDH1A1, ALDH3A1, ALDH6A1, ALDOB, ANG, ANKRD22, ANXA10, APLP1, APOBEC2, APOC1, APOE, AQP4, ARL14, ARSD, ATP4A, ATP4B, BCAS1, BGN, CA2, CA9, CAMK2N1, CAPN13, CAPN9, CCKBR, CDC50B, CDH11, CDH17, CDH3, CEACAM6, CEMIP, CFD, CGNL1, CHGA, CHIA, CHRD, CIDEC, CKB, CKM, CKMT2, CLCNKA, CLDN1, CLDN18, CLDN2, CLDN3, CLDN7, CLIC6, CLRN3, CMBL, CMTM4, COBLL1, COL10A1, COL11A1, COL12A1, COL18A1, COL1A1, COL1A2, COL3A1, COL4A1, COL5A2, COL6A3, COL7A1, COL8A1, CPA2, CST1, CTHRC1, CTSE, CTSK, CTSL, CXCL10, CXCL14, CXCL17, CXCL8, CXCL9, CYB5A, CYB5R1, CYP2C18, CYP2S1, CYP3A5, CYP4F12, CYP4X1, DAP3, DAZ4, DEFA5, DGKD, DHRS7, DMBT1, DNER, DPT, DUOX1, ECHDC3, EEF1A2, ELAPOR1, ESRRG, ETNPPL, EYA2, FA2H, FAM107A, FAM3B, FAP, FBP1, FBP2, FBXL13, FCER1G, FCGBP, FGA, FMO5, FNDC1, FOLR1, FOXA1, FOXA2, FOXA3, FOXC1, FOXQ1, FSCN1, FUT9, GAMT, GATA5, GC, GCNT1, GDF15, GHRL, GKN1, GKN2, GPER1, GPNMB, GPRC5C, GPT, GPT2, GPX3, GREM1, GSTA1, GSTA2, HAVCR2, HDC, HEYL, HKDC1, HMGCS2, HOMER2, HOXB7, HOXC6, HPGD, HPN, HYAL1, IFI6, IFITM3, IGF2BP3, IGFBP2, IGFBP7, IL1R2, IQGAP2, IRX2, IRX3, ISG15, ISL1, ITPKA, JCHAIN, KCNE2, KCNJ16, KLF4, KLK11, KLK6, KRT17, KRT20, KRT6B, LIPF, LTF, LUM, LY6E, MAL, MAMDC2, MAOA, MLPH, MMP11, MMP12, MMP7, MMP9, MRGPRD, MSLN, MSMB, MT1A, MT1E, MT1F, MT1G, MT1H, MT1M, MT1X, MUC17, MUC5AC, MUC6, MUCL3, NEDD4L, NKX6-2, NQO1, OLFM4, OLFML2B, OLR1, ORM2, OSBPL7, P2RX6, PDGFRB, PDIA2, PGA3, PGA4, PGA5, PGC, PI3, PIGR, PKIB, PLA2G10, PLA2G7, PLAC8, PLAU, PLLP, PMEPA1, PNPLA7, POU2AF1, PPFIBP2, PRDM16, PROM2, PRRX1, PSCA, PTGR1, PXMP2, RAB17, RAB27A, RAB31, RAP1GAP, RARRES1, RDH12, REG1A, REG3A, REG4, REP15, RNASE1, RNASE4, RPRM, RPS4Y1, S100A10, S100A9, S100P, SBSPON, SCGB2A1, SCIN, SCNN1A, SCNN1B, SCNN1G, SELENBP1, SERPINB5, SERPINE1, SERPINE2, SERPINH1, SFRP2, SFRP4, SH3BGRL2, SH3GL2, SIDT2, SLC25A4, SLC26A9, SLC28A2, SLC2A12, SLC60A1, SLC7A8, SLC9A1, SLC9A2, SLC9A4, SOD2, SOSTDC1, SOX21, SPINK1, SPP1, SST, ST6GALNAC1, STARD10, SULF1, SULT1C2, SULT2A1, SYTL2, TCEA3, TCN1, TENT5C, TESC, TFF1, TFF2, TFF3, TGFBI, THBS1, THBS2, THBS4, THY1, TIMP1, TM7SF2, TMED6, TMEM158, TMEM171, TMPRSS2, TNFAIP6, TNFRSF12A, TNFRSF17, TNFRSF6B, TOP2A, TRIM50, TRIM74, TUBB3, UBD, UBE2C, UBE2I, UBL3, UGT2B15, UGT2B17, VILL, VSIG1, VSIG2, XYLT2, ZNF385B
Column: KBIE_A_1940030_SM3504.docx-0-gene_ID
Caption: Supplemental Material  Click here for additional data file

Paper: PMC8806649
